Paper: PMC9835390 (part 1 of 3)
Source: Rummagene, which extracts columns of genes from supplementary tables. Genes are given as human symbols even where the study used another organism, and not in the table's order.

Column: 12967_2023_3872_MOESM1_ESM.xlsx-Table_S1-Table_S1_Gene_sets_of_DNA_replication_stress
Caption: We curated 2**1**  Additional file 1: Table S1. Gene sets of DNA replication stress. Table S2. Hyperparameters used in the machine learning algorithms. Table S3. Collection of prostate cancer signatures. Table S4. Gene lists of pathways. Table S5. The list of curated targetable genes. Table S6. The result of univariate Cox regression analysis of DNA replication stress-related genes. Table S7. The result of Bootstrapping-based Cox regression analysis. Table S8. The result of machine learning benchmark. Table S9. The result of signatures comparison. Table S10. Somatic copy number alterations in RSS-high and RSS-low groups. Table S11. Somatic mutation characteristics in the RSS-high and RSS-low groups. Table S12. Clinicopathologic characteristics of prostate cancers in the included cohorts. Table S13. The result of single sample gene set enrichment analysis in the Meta-cohort. Table S14. The CIBERSORT result of 905 prostate cancer samples. Table S15. The result of Spearman’s rank-order correlation between replication stress signature and druggable genes in the TCGA-PRAD cohort. Table S16. The result of Spearman’s rank-order correlation between replication stress signature and druggable genes in the DKFZ-PRAD cohort. Table S17. The result of a meta-analysis of differential gene analysis. Table S18. The result of CMap analysis. Table S19. Comparison of clinical characteristics among included cohorts
Genes (978): ORC2, POLR1D, TOP2A, TUBGCP5, PRIM2, RAD23B, POLR2J, UBE2I, CENPQ, HDAC1, H3C2, MSH4, YWHAB, FANCA, CLIP1, HAUS5, ZNF830, GTF2H2, CENPT, TFPT, H2BC17, H3C4, PPP2R3B, INO80E, CRYBA1, H2BC9, ORC4, RFC1, UBC, SEM1, SDCCAG8, CTPS1, PSME2, PSME3, ANAPC7, HAUS4, PLK1, CABLES1, CMPK2, CTPS2, TUBB8, POLR3K, PARP1, PSMB2, LCMT1, LEMD2, MIS18BP1, TEX15, DBF4, XPO4, CENPM, POLD2, ESCO2, EML4, ZNF593, HSPA8, MAX, SUMO1, AOC2, POLE, DTL, DDB2, UPP1, RAB2A, UBE2D3, DNAJB6, POLR2E, DYNLL1, CDT1, PPP2R5D, CEP57, FZR1, SMC1B, BRCC3, COPS7B, CDC42, TUBGCP2, TP53, ZNF385A, TERF1, SKP2, CLASP1, MDM4, MYBL2, ANAPC1, RNF8, TMEM138, PSMC1, FANCG, PSEN1, PLK2, RPA3, E2F1, H2AB1, RUVBL2, CENPK, UIMC1, ATR, H4C11, GOLGA2, HIRA, PPP2R2A, ELP3, FKBP6, CCNE2, PSME1, RTEL1, PPP1R12B, ANKLE2, BLZF1, RRM2B, DYRK1A, FAAP24, ERCC1, VRK1, TK2, RANBP2, H2BC13, OPN3, HJURP, TUBB6, MZT2B, H4C1, KIAA0586, DKC1, TERF2IP, H4C15, DUT, CCP110, PNP, NUP62, TUBB, GTF2H3, CDCA5, RFC5, HDAC8, PTMS, PHF8, CTR9, XAB2, OFD1, PLIN3, NINL, LIN37, FANCI, TUBB4B, CDC20, USP1, RFC4, ANAPC4, HAUS8, PPP2CA, AMD1, MCM6, RAD9A, PSMA4, NUP107, MASTL, NT5C3A, USB1, TUBB2B, CEP63, SFN, PSMC3IP, POLD3, NFIA, PPP2R1A, TOPBP1, CDC16, MRPL19, CTDNEP1, ORC1, CDC27, TEN1, BANF1, AKT2, RCC1, H2BC10, RNF168, NUP160, AGFG1, FANCL, PDS5B, GSPT1, CUL1, RMI1, HSPA2, MSL1, TAOK1, HMGA1, CEP152, H2BC21, NUP43, CCNB2, DCLRE1A, KIF18A, STN1, KNTC1, MCM4, MORF4L2, TXNRD1, RBBP7, OIP5, CUL4A, UBB, DYNC1LI2, SEH1L, POM121, H2AC14, UBE2D1, POLR2C, DCTN2, PPP2R1B, H3C10, NCAPH, VRK2, CD24, H2AC20, H1-3, UPRT, TNPO1, MLH1, NDC1, INO80, LEMD3, ENTPD1, TXNRD2, YY1, CDKN1B, MSH3, SUN1, MZT1, SMC3, FANCE, ERCC6, RBL2, AKT1, CEP72, CSNK2B, RBX1, KMT5A, UCK1, CDC25B, NUDT2, KIF20A, PIF1, SPAST, ENTPD5, H3-3A, AK3, CEP192, TUBGCP3, FOXM1, RCC2, MZT2A, CHMP2B, REC8, DYNC1H1, TAF9, ZWINT, RANGAP1, NME7, PPP2CB, AOC3, MCM3, PPP1CB, TUBA3C, CENPL, ANP32E, PSMC6, SSNA1, SKA1, SGO1, CAD, FANCD2, PSMD9, BUB3, NUDC, LARP7, IFIT2, SFI1, RAB1A, CHEK1, H1-0, POLR3H, UCKL1, BTBD3, LYAR, KDM5B, POLR3G, LARP1, DIDO1, NME3, MCPH1, MAPK1, SMC2, AJUBA, H2BC4, CENPS, MLH3, MNAT1, H2AZ1, DEXI, UBE2C, CCND2, PHF20, PSMA2, H3C7, DSP, CCNH, H2BC11, PSMB4, GAR1, AKAP13, RAD52, TUBGCP6, RRM2, NME2, ITGB3BP, TUBB2A, HMGA2, YWHAE, H3C1, ANTXR1, PSME4, ASF1A, PBK, PRIM1, CHMP2A, ERCC3, ABL1, LMNB1, E2F4, BORA, KNL1, WAPL, H2BC7, AURKA, CWC15, CENPX, DHODH, TUBB3, UBE2B, MRE11, PSMB9, ENTPD3, NEK9, POT1, SKA2, E2F6, LPIN3, SRSF3, CDC14A, PPP2R5C, CHMP3, PSMB6, SYCP1, TOP3A, NCAPH2, TUBA3E, PRKAR2B, UBN1, CSNK1E, TUBA8, SMARCA5, TEX12, NCAPD3, MIS18A, MIS12, ACTB, RHNO1, SET, ATRIP, FEN1, E2F2, POLR2I, CCSAP, H2AJ, ENTPD4, NUP188, PSMB8, TUBA1C, ERCC4, H2BC12L, CDK2, GINS2, ZSCAN5A, KAT5, NUF2, CHTF8, KIF23, NUP210, PSMA8, FANCM, CEP290, SGO2, DCK, CCNA1, NUP54, TFDP1, CDCA8, H3C3, SPC25, POLR3D, ANAPC11, HSP90AB1, PSMD3, GTF2H1, CHTF18, UBA52, NUP153, NUP35, AHCTF1, NSL1, DPYD, HAUS6, ANAPC10, FANCF, TFDP2, GORASP2, BABAM1, H4C4, ZCCHC10, TUBA3D, RPS27, KRAS, ARPP19, EXO1, HAUS3, H3C13, NOP10, MCM8, H3-3B, COPS4, POLA1, NEK6, PRPF19, ABRAXAS1, NCAPG2, ACTR8, SYCP3, DTYMK, CHMP4B, MAD1L1, LIN52, ANAPC15, DYNC1I1, XPO1, H1-5, DCTD, NHP2, ZWILCH, SSBP1, CCNE1, PSMD1, DNA2, CHMP4A, PAK1IP1, COPS5, POLE3, VANGL1, PCBP4, MUS81, NUMA1, H4C5, POLR2A, POLR3C, KIF2C, PSMF1, H2BC12, SYCE2, TICAM2, RAD51, CENPH, DCLRE1B, PRKCA, TINF2, POLR2J3, POLR3B, NEK2, DYNC1LI1, ILF2, POLR2D, PPP6R3, DHFR, GATA2, NT5C, NT5M, AFAP1, CDKN3, CCNA2, SYCE3, MSH2, CNTRL, H2AC19, ACTR1A, USP6NL, POLR2J2, NPM1, SYCP2, PSMD10, EME1, POLR1B, HMMR, SKP1, GINS3, NEDD1, YWHAZ, PARP2, FOXK2, TERT, GRPEL1, SLX1B, LIN54, MLLT6, TUBA4B, H1-1, XPC, LBR, INO80C, FAAP100, CCNB1, H4C12, BUB1, GTF2H5, GSE1, FANCC, EME2, RAB8A, NFIC, DSN1, UVSSA, WDR48, CHEK2, POLE2, GSK3B, CDA, H2AX, GPS1, CDK11A, H2BC6, UBE2N, POLR1C, RAD54L, H2AC7, SLX4, POLE4, AKAP9, INO80B, POLN, CDKN2C, TOP1, HIF1A, CEP78, PSMB11, NUP42, EMD, NUP85, DCTN6, TYMS, H4C8, PCNA, MYC, CENPA, COPS3, PPP1R12A, CMPK1, NUP37, LRIF1, STAG1, MRPS2, CCND1, H3C15, TOP3B, EP400, MAPRE1, PSMB7, RPA2, BRCA1, HSP90AA1, NSD2, ISY1, STAG2, PAFAH1B1, NT5C1A, E2F5, TUBG1, PPP2R5B, MSH5, SYCE1, RSF1, CENPC, NME1-NME2, COPS6, CPAP, LIN9, SPO11, SNUPN, NBN, SRC, RBBP8, E2F3, LMNA, ACTL6A, DSCC1, TPR, NUP133, CEP135, POLR2G, CEP250, DDB1, GTF2H4, H2BC8, VCL, CHMP4C, H2AC8, H4C2, NCS1, FAN1, CENPO, GDF15, H2BC1, PRKCB, GINS1, CEP20, C3orf62, RAE1, H4C9, CLSPN, NCAPD2, TUBAL3, CENPN, WEE1, RAD17, CKS1B, SMC1A, TUBB8B, COPS8, PCM1, RAD18, RUVBL1, H2BC26, TOB2, PTK6, TUBG2, CDC7, UBE2T, CENPE, HMGN1, POLR2L, AURKB, FBXO5, PRKACA, MRPS18B, CDKN1C, NIPBL, BTRC, H4C13, PSMA7, HMG20B, TSC22D1, MDC1, LYN, TUBA4A, NUP98, PRC1, PSMD8, LPIN1, RAB1B, NUCKS1, POLR1A, PKMYT1, NME6, TUBGCP4, MCM5, WWC1, PRDM9, BIRC5, ANAPC16, CDC25C, CDK7, PLK4, POLR2K, CDC26, H1-2, PSMA6, AQR, BUB1B, NUP205, CENPF, CTC1, UCK2, RAD51B, COPS2, PCNT, TPX2, PNPT1, FANCB, TROAP, CDC25A, SYNE1, CDC45, KIF2B, UMPS, FBXL7, YWHAQ, CANT1, LNP1, INO80D, PSMD2, H2AC6, ENTPD6, H2BC5, RRM1, PSMA3, ANAPC5, PSMB10, NT5E, H4C3, CDC6, ALMS1, CC2D1B, RBBP4, CEP43, FRS2, ERCC6L, POLR1E, PSMC5, CEP164, POLD4, NCOA3, UBE2E1, RPA1, H4C6, CDK11B, NME5, ORC5, RAD1, TUBB4A, CHMP7, DCP1A, CKAP5, ITPA, ORC6, NUP214, H2AC4, YWHAG, DYNC1I2, POLA2, CCND3, TYMP, H3C11, CNIH4, CENPU, YWHAH, H2BC3, PMS2, MCM2, POLR1H, PTTG1, WRAP53, RAN, CEP41, LPIN2, ORC3, H3C6, NME1, PPME1, TUBB1, PSMB1, RAD9B, EP300, ESPL1, ZNFX1, CDKN2D, CDKN1A, CUL4B, USP7, ZPBP, MCM7, POLR2F, PSMC4, SPDL1, NT5C1B, VPS37C, PPIE, ACD, MND1, SINHCAF, POLR2B, NUP93, CABIN1, CLASP2, PALB2, TULP4, HAUS7, MSH6, IST1, TCERG1, RPS27A, GTSE1, SLC39A10, CEP131, MAPK3, CDKN2B, GORASP1, CDK5RAP2, RAD51D, BRIP1, XPA, POLR3F, RB1, RFC2, DPYS, CSNK1D, NUP88, PPP2R2D, XRCC3, POLR2H, H1-4, SMC4, RAD50, NUP50, FAAP20, ACTR5, RPA4, OPTN, TP53BP1, TUBA1B, PPP1CC, CBX3, ERCC2, ENSA, USO1, DYNLL2, NUFIP2, PMF1, PSMA1, PSMC2, POLD1, NUDCD2, CDK1, ODF2, WRN, RAD21, NDE1, BARD1, SEC13, GMNN, RBL1, COP1, H3C14, MCRS1, IFIT1, FKBPL, CSNK2A2, RAD51C, PSMD12, FBXW11, AKT3, VPS4A, PSMB3, POLR3A, PSMD7, RAD54B, DCTN1, UPB1, ENTREP3, CEP70, PSMA5, SYNE2, PSMD6, NCAPG, ZW10, H2BC15, JAK2, CEP76, G3BP1, CYTH3, H2AC18, MDM2, DCTN3, KIF2A, MTPN, B9D2, FXR1, UPP2, BABAM2, RMI2, BLM, POLR3GL, WIPF2, ENTPD8, NEK7, HAUS2, SLX1A, NFRKB, CNEP1R1, H2AZ2, MCM10, JMJD1C, PSMD5, INCENP, ATM, ANAPC2, H2BC14, GTF3C4, NME4, CENPW, PPP2R5E, RHEB, CDK4, SIRT2, PSMD14, PPP2R5A, RPL13A, NOS1, PSMC3, CSNK2A1, RAD23A, H3-4, RFC3, TCEA1, AGPAT3, MAD2L1, TERF2, CHMP6, NUDT4, FBXL18, TLE3, TUBA1A, KPNB1, PSMD4, SUN2, TK1, RAD51AP1, LIG1, DMC1, PSMB5, PHLDA1, ESCO1, HERC2, C4A, H3C8, PIAS4, TMPO, ERCC8, PDS5A, AAAS, PSMD13, POM121C, CDC23, NT5C2, CENPP, CDKN2A, SPC24, PCF11, CENPI, XRCC2, RAB3A, PSMD11, CETN2, UBE2V2, HUS1, H3C12, NDEL1, H4C14, NUP58, GINS4, MAU2, COPS7A, NUP155, NDC80, CDK6, ZNF24, BRCA2, STAG3, HAUS1

Column: 12967_2023_3872_MOESM1_ESM.xlsx-Table_S3-Unnamed_2
Genes (42): HMOX1, VASH1, ALCAM, MGAT4B, MRPL39, HSF4, ALOXE3, KBTBD6, SAP30, CA2, TREM2, CCNG1, ALDH2, PLCG1, CLSTN3, CPNE1, PLXNB3, MS4A7, PTGS2, TXNL1, GRIPAP1, TPP1, GTF2B, RGS5, MT1G, ATP5MC3, PRR7, CARS1, PIK3R3, COMMD10, TIAM1, SLC5A6, TM4SF18, FGD1, PRR14, RNASE1, MDH1, OSBPL10, FBXO6, TFRC, TTYH3, AKR1C3

Column: 12967_2023_3872_MOESM1_ESM.xlsx-Table_S5-Unnamed_1
Genes (2242): GJA4, NTRK2, RAC1, HDAC5, SCN1B, SLC13A2, ACY1, SLC1A3, NCAN, TRPM2, PDE1B, MYD88, WWP1, PPAT, HNMT, GSTA5, PYCR2, KCNQ5, KDM7A, HBB, THNSL1, CA13, PRKCE, TNKS, CYP1A1, TLR4, GSTK1, GNG2, HS3ST3A1, PSMB1, TUBA3C, ADRA1B, LDHA, MMP13, PLEKHA1, ADCY1, AXL, PHYKPL, CA6, SORD, PPIC, SLCO1B3, PYGB, SLC6A5, STK4, CRY1, TPH1, KDM4B, ITPA, EIF2AK3, SH2B3, ACADM, PLCL1, PIKFYVE, MARK1, MAP3K1, HRH1, PIK3CG, ALDH1A1, SSTR3, ATP2A2, DHRS4, SGK2, DHFR, SLC12A2, CYP7A1, IKBKB, CCNA2, DLAT, AADAT, BIRC5, OGFOD1, CERK, GHR, KDM6B, KCNA7, RPL23, ALOX5, CDO1, NCOA1, COX6A2, SLC13A1, MGST2, HSD17B8, ANPEP, MAP4K5, CA7, GLI2, KCNA1, STK17A, DYRK1A, HTR5A, ELOVL4, SULT2B1, RFK, POU2F2, CA3, GABRG2, BCL2L1, RETSAT, PLAT, IDH3A, KCNK15, AOC3, SLC15A2, NTRK1, CTH, AXIN1, THRA, KYNU, SLC25A12, PLK4, HPN, BGLAP, ATP1A3, ALDH1A3, NCF2, EIF2S1, EIF4G1, GJA5, ALAD, CYCS, MMAA, GLRX2, TACR3, ACKR3, TUBA3E, PRKCA, DHCR7, RARA, TRPV1, RAC2, LDHAL6B, RALA, P4HTM, CPQ, SLC25A13, TRPM5, SDHC, RAD51, HCRTR2, DDAH1, MMP16, CDA, MPL, EGLN3, HCN3, SCN4B, CAMLG, ACADS, GPRC5A, LIAS, GABRA2, GATB, ARF1, SLC19A3, PLCB2, CACNB1, GRM2, FABP2, SRD5A2, TNFSF10, KCNG3, MMP27, XDH, KDM5C, AMY1A, TPMT, LTB4R, DCN, MMUT, LRAT, AQP1, HSD17B1, NOS2, FFAR2, NEK11, NDUFS6, NQO2, ADORA3, KCTD8, EDNRA, ALPL, TAOK2, SSTR2, SDHB, MMP15, MAPK8IP1, INS, OPRK1, HDAC8, TYR, RPL3, ADIPOR2, IVD, PDE6H, AMY2A, GRK3, HTR7, SHH, BMX, BRD1, MET, BHMT2, SLC52A2, NEDD4, CRAT, APP, GABRA4, CNR2, UCP3, HASPIN, IL5, EPHX2, ITGA5, ABCA1, BDH1, GABRB1, DHRS3, GAA, CYP2C19, NDUFA3, ALDH3B2, LIMK1, NPY2R, NDUFB10, KRT7, CTNNB1, CYP2C8, IDH3G, COMT, PLK1, P2RY4, ADH1B, MT-ND3, CD55, MT-CO1, IL1B, PDE7A, TFF2, DPP7, HDAC2, ERO1B, SLC29A1, KCNG2, CA10, DKK1, DAGLA, CTSS, DGAT1, GPT, ICAM1, MMP7, BRD4, ALK, AOC1, HIBADH, NPPB, RARRES1, RAB9A, ADRB2, GLRA1, P2RX4, VKORC1, SLC5A3, IL5RA, LAP3, SLC2A4, NDUFC1, SLCO1A2, HCN2, CDK5R1, ATP2C1, MAPK12, GLRA3, P3H3, S1PR5, EPHA7, IGSF10, RPL8, PDE5A, NR0B1, ADCY5, PDE2A, PTGER1, TUBA8, KCNA4, XPO1, IRAK4, STAT3, PGF, B4GALT1, HTR1A, CALCR, CACNB3, MRTFA, TARS2, CTSK, HTR2B, TUBE1, GNRH1, GABRB2, USP13, ME2, ITGB1, EEF2, PTGER4, BACE1, POLE, MDH2, MYBPC3, OXER1, SERPINB3, NFKB2, TXNRD1, MDM2, CHRNA3, PSENEN, KCNMB1, CYSLTR1, ADRB3, USP7, PLK2, P4HA1, SLC2A2, GSTM2, CA1, S1PR1, HTR2C, SLC15A4, TUBD1, EPHB3, TRPM7, CCND1, GRM7, GPR119, NR3C1, GJA3, SCD, COX6C, MKNK2, SCN3A, PSMA5, GJB3, CATSPER3, OXT, LPAR3, BMP1, GPR17, LPA, GJB1, TRPV2, KDM4E, CHRNA1, C1QBP, CDKN1A, PTPN2, AGXT2, TERT, PSMB5, PRKCQ, TPO, PDE6A, KCNH8, OXCT1, NR1H4, MCCC2, IL4I1, NDUFB5, SCN9A, TLR1, GRIK4, MAPK11, SLC6A11, GPRC6A, NDUFB4, RYR2, CCNB1, DARS1, F13A1, CDH5, ERBB3, PRKAR1A, PSMB10, RNASE1, CHIT1, PASK, KDM2A, SHMT2, KCNA5, SMAD3, UTRN, PAPOLA, CHRNA6, NOX4, DRD2, TGFBR2, PTGIS, MMP8, BLK, B2M, TCF4, PKD2, CHRND, ATP5F1D, TRPM4, RORC, FNTA, EPHA10, NGFR, ACACA, INCENP, GBA1, ATP1B1, CALCRL, EIF2A, IDE, AFG3L2, KCNF1, MME, NOS3, CPS1, ITK, NCF4, TBXAS1, PTGS1, RDH13, WDR5, FDFT1, CYP1A2, PLA2G6, CSNK1D, MMP23B, KCNJ12, GSTZ1, CYP11B1, CAMK2A, SMN1, NUAK1, RPL37, TREM1, PLOD1, ESRRG, PSMA2, DPEP1, GABBR1, KRTAP5-2, TNFSF11, PTGR1, PKN2, ROCK1, CA8, ABHD6, ACHE, SLC25A15, VCP, RPL15, POU5F1, GPER1, SMS, KDM3A, SUCNR1, ALDH1A2, SLC5A1, HDAC9, ITPR1, FGA, CACNA1G, KCNB2, ABCB4, TGM2, MTFMT, PSMA4, SLC6A3, IGF1R, PHF8, SUCLA2, ZACN, KCNJ6, PPCDC, KCNB1, SOD1, ADRA2C, AMY2B, BRD2, SLC47A2, PPM1D, NFKB1, FGB, RPS6KA6, PTGIR, SLC7A9, PYGL, TNNC2, AKR1C1, MT-ND4L, RRM2, MGST3, PDE1A, HAO1, SLC16A5, GSTM5, ADAM17, BCAT2, FGFR2, P2RY11, RHOC, CACNA1B, CHRM2, SRPK2, GPX2, SGPL1, RDH14, SLC16A6, GLUD2, TEK, GCAT, JAK3, PLCD1, CFD, POR, CDK7, NDUFS8, ODC1, LIF, AADACL2, CACNA2D1, NARS2, TYRO3, PLD2, HPGDS, PRKDC, CHRM1, EPHA5, MMP10, ARG2, IHH, LRRK2, CACNG4, TSPO, PYCR1, AARS2, GJB4, ACAN, CYP2C18, NEU1, KCNK18, CHRNB4, SLC1A6, KCNH4, CACNA2D2, GSTA1, PRKCH, TUBB2A, BAAT, GRIN3A, KCNA3, EIF2AK4, CYP17A1, MAPT, ALDH7A1, HSD3B1, GAD1, ENOX2, USP1, GLS, KCNH3, EGLN2, S1PR3, P3H1, MT-ND1, CES1, CYP19A1, ENPP1, HTR6, GLRB, ME3, PDE6C, LTB4R2, HRAS, MCHR1, KCND1, BMPR1B, NISCH, USP10, FPR2, PPIH, HSPB1, PADI1, TYK2, CHAT, NFKBIA, SEC14L4, EP300, PNPO, S1PR2, CYP2D6, ATP1A4, GSTM3, PIK3CB, AMHR2, DNMT1, EPHA2, AURKA, CMPK1, GRPR, GLO1, LPAR1, ITGA2B, TNFSF13B, GPR143, RAPGEF3, FCGR1A, CD44, GSTA3, OAT, PARP15, AVPR1A, HAGH, CHRNA2, KCNJ3, MAP3K7, NR5A2, CDK1, MYC, LYPLA1, KCNK1, MYH2, CTSA, ARAF, ELN, GJA10, MARK3, PDE6B, RARG, NMBR, PAICS, HSD17B2, NR3C2, ENPP2, PAK6, PRKAG2, ITGAV, HDAC7, MCL1, SCN2A, MC1R, TP53, HIBCH, SMPD1, ARPC4, P2RX3, MAP4, REG1A, PI3, KCNJ14, SLC23A1, ANXA1, ALDH2, SMO, CA11, PNKP, GRIA4, DPYD, NPEPPS, ALDH4A1, APH1B, FADS2, ORM1, TXNDC12, DMPK, BIRC2, FFAR1, COX6B1, ITGB2, POLE4, SLC12A1, CTSB, STS, CBFB, GLDC, F2, PKLR, TOP2B, MBL2, AKR1C2, P2RY12, PDHA2, CASR, SENP2, APRT, PREP, MAT2A, NNMT, PDK2, CYP2E1, ADSS1, GRIN2B, GMPS, VCAM1, B3GAT1, GCLC, MAP2, CYP3A43, PTPRE, GABRG1, ROCK2, SLC32A1, GABRR2, IL10, PHYH, CACNA1S, IL6, PAK1, ALB, POMC, MC2R, ATP4A, KCNH2, MGST1, CA4, GJB7, ATP5PB, SLC1A4, TBXA2R, IDO1, GJA8, GJB5, PDXK, FDXR, PLPBP, CAD, CYP2A6, L3MBTL3, NAGS, ATM, LDLR, EED, RXRG, MC5R, PPP2CB, NR5A1, PSMB3, HDAC11, MCOLN3, OXCT2, ALDH18A1, TLR7, CTSD, KCNQ4, HDC, EPHA6, CHRNB1, LSM6, ALDH3A1, ACAT1, NRP1, ALDH3A2, SLC29A4, SLC38A3, TACR2, GPD1, SLC12A5, MMP21, PI4K2B, PDHA1, IDH2, TRPV6, TRIO, BCL2, DLD, KCNS1, CPT1A, UCK2, PIM2, TACR1, COX5B, MT-ND6, SLC3A1, MBTPS1, TGFB1, SCN2B, UCKL1, HAPLN1, PNLIP, CSNK1G2, CHRNA7, PDE10A, PPARG, UBE2N, VCAN, CLCA1, SHBG, FURIN, PDHB, POLD1, PLA2G7, CLK1, CELA1, MT-CO2, CDIPT, CCL7, INPP5D, SLC37A4, POLB, EIF5A, MT-ND4, TTR, PDE3A, PSMD2, PIK3R3, CYP3A5, EGFR, PDE6G, SCN7A, ANO1, TRPA1, ABCG1, NEUROD1, ADK, FABP6, TRPV5, ACOX1, CDC25B, CYP2J2, IARS1, SLC22A11, CATSPER1, KCNQ3, NPBWR1, GRIN1, ABCC8, GPR84, PTGER3, GJD4, CHRNB2, SGK1, NR1H2, PI4K2A, DAGLB, CACNA1H, GSTT1, EPRS1, HRH3, SLC1A7, CHRNG, CCL2, CBS, PPP3CA, TRPV4, SOD2, EPX, CACNG7, CMA1, FGG, PRKX, B4GALT3, ARPC2, NDUFA6, GPX6, PLOD3, MAP2K7, PGGT1B, HTR4, SLC15A3, STAT1, ACY3, TNKS2, MTHFD1, HPGD, CACNG6, ACTR2, YARS1, NDUFS4, SMOX, TRPC4, OAZ1, ACE, GCDH, NAMPT, AKR1C4, SLC36A2, CDK8, EPHA1, AKR1D1, PTGS2, FNTB, GLS2, CD274, CACNG3, MMP12, GJD2, CYTH2, CARS1, APC, HSD11B2, HSD17B4, AKR1A1, ADORA1, SERPINC1, CHRNA5, GRM6, NDUFAB1, PRKG1, CYP2B6, GABRA3, METAP2, PCTP, LHCGR, GANC, SLC2A3, GSTO2, SLC7A2, NFS1, NR1I3, ADH1A, DARS2, PLAU, PDE4B, HIF1A, RHO, SLCO1B1, CCR1, F12, GPX8, EIF4E, BRDT, FGFR3, ASRGL1, RGS8, PRKCG, PIEZO1, PRMT1, ATP1B3, LYZ, TRPC6, SERPINA6, TRPC1, LCT, GJC1, PHOSPHO1, SEC14L3, ITGA2, MMP14, SLC6A7, TRPC7, PSEN1, WAS, CSF1, KCNG4, COXFA4, SLC36A1, UBA3, NDUFV2, KCNQ2, FASN, CNR1, KCNE1, PPP3R2, CRYZ, AMT, CA12, NEIL1, MAP3K11, PDGFRB, AARS1, PADI2, P2RY10, CSNK1E, KCNA6, CDC25C, ANG, PTPRS, HMOX1, BCR, SLC7A3, KCNK10, PANX1, NSDHL, KCNK3, SRMS, PNP, NAGLU, PTGES, DYRK1B, RIPK1, HNF4A, PSEN2, CLCN3, FXYD2, CYP21A2, PTGDR2, KHK, RHOA, ASL, MMP28, AHR, TYMP, SMYD2, HAL, COX8A, MMP26, B4GALT4, ITGAL, BAZ2A, THBD, SFRP1, PAK3, CDK4, DGKA, MAPK9, M6PR, NOX1, PARP1, MC3R, SLC7A4, CACNA1F, CES3, SLC18A1, RENBP, MDM4, G6PD, SLC16A7, KMO, IDH1, EPHB6, PKD2L1, GSTM4, GSTO1, RIPK2, ABCC2, PRKAG3, CA5B, KCNN4, SLC6A2, MAPK13, CXCR4, PCYT1B, ALPG, S100A4, IGF2R, MTTP, ALDH9A1, GAST, PCCA, STK33, NTSR1, ACACB, NPR1, PTK2, PDE9A, PFAS, COX7B, ITPR3, RPL11, CA9, RET, PDE11A, GAK, MAP2K2, CTSV, TAC1, MALT1, LSS, MTNR1B, NLRP3, KCNC1, PRKCI, GLYATL1, RDH5, AMD1, EPHB1, ASIC3, UCHL5, AIFM1, CHEK2, HTR1D, PTPN4, TNNC1, PRNP, EPHA8, JAK1, PDE6D, MMACHC, SLC16A4, GET3, HADH, SPTLC2, POLA1, TUBA1C, KCNN3, GAPDHS, SDSL, RPL10L, FOXM1, MAP3K9, MAPKAPK2, CARM1, TRPM6, PDE4A, KCNK9, GLYAT, KCNJ1, LTC4S, P4HA2, ACSS1, AVPR2, IKBKG, MAPK3, SV2A, EPHB4, SYK, PRKAB2, NGF, FSHR, ATP5F1B, AGTR2, NADSYN1, BRD9, ACVR1B, PC, YARS2, GPBAR1, ITGB7, MTRR, PAH, RARB, CPT2, ARPC1B, MC4R, MDH1, LY96, SLC13A3, CXCL2, MAP3K6, TOP1, SIK1, IRF3, RBP3, KCNA2, SIRT3, XIAP, MAOA, RPS6KB1, P2RX7, KCNN2, ADRA1A, QPRT, PDK1, SRC, SLC5A11, MERTK, SPIRE2, HMGB1, ALOX5AP, GRIN2C, SLC7A1, SNU13, KCNJ15, GJB6, BAZ2B, PSMB7, SELL, PSMB2, CSNK2A1, BST1, CEL, EDNRB, NDUFA11, SCN11A, CDC42BPA, SLC25A10, SLC38A5, HLCS, GPX5, DDAH2, NDUFA13, CSAD, DLG4, LIPE, CYBA, GPX4, B4GALT2, NDUFA7, EARS2, CCR4, UGT3A1, CHRNA10, ABCC1, GABRD, CACNA2D4, SPTLC1, IL3, PTGR2, CBR1, HSD17B10, ATP5F1A, KCNJ8, SCNN1D, MELK, BBOX1, OPRM1, STK10, PAK4, MMP9, CDK3, CCL8, ADH1C, GHSR, DNMT3A, SMAD2, HMMR, CXCL8, DIO1, MAP2K1, MLNR, OAZ2, EGF, KCNJ10, S100P, TPP2, CALR, UGT1A6, GSS, NPSR1, RYR3, ACTR3, PTAFR, CETP, ITPR2, TAAR1, RPS2, LPAR2, GART, SCNN1A, ACAD8, TTK, ENTPD3, PRKCZ, KAT2B, GRIK5, SMARCA4, ATP2A1, DAO, GPR35, SLC9A1, SLC12A4, DNPEP, GABRQ, PDE4D, SLC16A3, ATOX1, F10, SIGMAR1, KYAT1, GRIN2D, GPX1, SLK, VKORC1L1, FES, CASP3, DPP4, HBA1, DRD3, ROS1, GSTM1, TK2, GABBR2, LGSN, MMP17, APEX1, SLC5A8, NUAK2, KRT12, CRY2, TOP2A, GJC2, SSTR4, MTHFD2, ADORA2B, CACNA1A, KCNJ13, FDPS, CCKAR, PORCN, ABL2, KCNA10, GLI1, TH, OAZ3, GRM1, PTK6, RGS4, SCN3B, GRM8, SLC5A2, CD38, CKM, MAP3K5, CKMT1A, GPR139, GRIK1, KEAP1, SLC1A2, GPX3, VARS1, SLC2A1, PIK3R1, PRMT6, NAE1, SLC25A4, KCNK13, PRKAA2, RNPEP, PYGM, KCNV2, NDUFC2, CA5A, RBP1, PLA2G1B, ACVR1, TRPM3, GPR12, NDUFB7, CREB1, ATP1A1, SOAT1, ALAS1, TNK1, SLC16A1, NEU2, HTR2A, SLC25A18, PDGFRA, TNK2, OPRD1, HSP90AB1, SERPIND1, STK24, HTR3A, FLT4, AQP9, KCNK12, NTRK3, TMLHE, ABCC9, ATP6V1C1, CYP2A13, GLYATL2, CACNA1I, HCK, CALY, MAPK7, STAT5B, CACNG5, BMP2, RORA, SLC22A12, SLC6A8, PLCG2, PSAT1, TAS1R2, PIM3, C5AR1, HABP2, GCK, CHRM4, PPIF, KCNT2, PLG, GSTP1, P2RY13, ASNS, MPO, ALKBH2, BDKRB2, MAPK1, OGFOD2, ABL1, MT-ND2, NRAS, NFATC1, PSMA8, GLUD1, PTPN6, KDM5D, OXTR, NDUFA2, SLC10A2, CLCNKA, SEPSECS, DOT1L, MUC2, ACE2, SLC18A2, SRD5A1, SIRT5, GRID1, NDUFA8, NCOA2, DDR1, MCCC1, CHD1, MMP20, PADI4, SNCA, MAN2A1, SSTR1, GJC3, RAPGEF4, SLC8A1, RALB, MYLK, GRIA2, RAMP1, LRP2, RLBP1, SDHA, YES1, GSK3A, CSNK1A1, GLRX, FADS1, TUBB3, COX5A, SI, NDUFV3, NDUFA10, FLI1, PROC, KIT, UCP1, SLC1A5, FYN, GABRE, ESR1, PDXP, HARS1, TRPC3, CXCR3, SLC16A8, SCN5A, PDXDC1, NR1H3, EHMT1, FOLH1, GNRHR, GABRA5, HHAT, UGCG, ESRRB, SRF, GPR55, MMP19, MAPK14, RBP4, SCNN1B, GSTA2, GRIA1, DHODH, PSMA3, KLF4, TUBA4A, HMGCS2, PGD, THRB, PTPMT1, CKB, SLC47A1, GPR18, DRD5, BRPF3, NDUFB3, USP14, CLCNKB, BCAT1, MTNR1A, LCK, HSD17B6, RAC3, CCNE1, CSF1R, GCSH, SLC12A3, SLC6A9, CAMK2G, MKNK1, SLC25A2, PADI3, HTR1F, PRKAA1, LDHB, KCNMA1, CYBB, S100A2, VDAC2, CSK, IMPA1, PLA2G4A, HSPA5, MAPK10, GABRB3, SLC7A11, SOAT2, WARS2, TUBA1B, CTSG, PIK3CA, SLCO2B1, BMPR1A, KCND2, USP9X, CCKBR, HLA-A, GRIN2A, CACNA1D, GJA1, HBG1, C8G, UTS2R, AOX1, CDK6, FTCD, TPSAB1, MTR, LIG1, DRD1, DRD4, TSSK1B, FAAH, CYSLTR2, CCR3, RYR1, CHRM5, ASIC2, DHH, GJE1, FECH, BLVRA, DAPK3, PTGDR, AKR1B10, NDUFB1, NFE2L2, IDH3B, S100A13, FKBP1A, HSD3B2, PDE4C, GOT1, NDUFA12, HAPLN4, MRGPRX1, P3H2, PLA2G2A, CYP2C9, MMP24, CDC25A, POLA2, SLC22A6, GNAS, MAP3K2, TUBG1, NR1I2, GABRR1, ADAM28, GRK2, TGFBR1, CALM1, ITGB3, P4HB, DBH, GLB1, PI4KA, SLC6A12, MMP25, KDM6A, COX4I1, AKR1B1, COXFA4L2, SIGLEC1, PRMT3, OXGR1, CACNG2, PPP2CA, TPK1, HMOX2, SIRT2, ASIC1, LPAR5, TNF, ATP6V1A, ZNF215, PTPN11, MTHFR, NDUFV1, CDK15, ADRA2A, PPIG, GAPDH, ACVR1C, TLR9, AURKB, KCNH6, DCLK2, PSMB4, CRH, CLK3, CREBBP, BRS3, ADIPOR1, TAT, PSMA7, SUCLG2, KCNH5, SQLE, S100A1, PTK2B, RXRA, TUBA1A, ENPEP, SLC1A1, SLC10A1, PDE7B, MT-ND5, JAK2, PDPK1, MAP2K5, PRKAG1, PANX3, HTR1E, FFAR3, KCNS3, ALAS2, RTCB, NR2C2, PLOD2, SERPINE1, FLNA, PPARD, RELA, DDC, NNT, POLE2, CHRNB3, DNM1, NDC80, BHMT, TRHR, RPS6KA1, HCRT, ALDH1L1, SLC22A8, TLR3, CPB1, EHHADH, FOLR3, ARPC5, KCNJ5, PRMT5, GPI, SCLY, UGDH, NDUFB6, LIMK2, DMD, HBE1, HCAR1, TRPV3, BIRC3, LDHC, NDUFS5, HRH4, IL12B, MIF, HIPK3, NAGPA, DNM1L, MGLL, CANT1, CDK5, PIK3CD, LIPF, SPR, GRIK3, TUBA3D, FLT3, KCNH7, KDM4C, ELANE, PKIA, TXN, EPHA4, HCAR2, LIG3, RSL24D1, ADH5, TARS1, NCOR2, FABP4, NDUFA5, FFAR4, PPIA, SULT1E1, GFUS, ARG1, TUBB6, AZIN2, S1PR4, KCNMB4, CYP11B2, CACNG8, HSD11B1, NDUFS3, GSTA4, NARS1, EGLN1, PSMD1, ADH7, KCTD16, RRM1, GGPS1, RAF1, ACVRL1, EZH2, SUCLG1, FGFR1, MTAP, PIK3C3, HDAC4, PCCB, L3MBTL1, BLVRB, SPHK2, ADRA2B, CNGA3, ALKBH3, NCF1, CA2, CHEK1, GP9, EPHB2, CYB5R1, KCNH1, NTSR2, HCN1, GCGR, CHRFAM7A, ARPC3, APH1A, KCNC3, MAOB, HSP90B1, RPL23A, PSMB8, PSMA6, RXRB, MMP11, RPL13A, MT-CO3, HTR1B, SDS, PFKFB3, PIPOX, KCNMB2, WASL, CENPE, UGT1A1, IFNG, C1R, SLC19A1, GRM3, SGK3, HK2, ATR, KCNK6, HSD17B7, OPRL1, MMP2, CYP51A1, MMP3, ADRB1, SLC19A2, PLCB3, EPAS1, TUBB4B, PTGER2, DNM2, GPX7, KAT5, CARS2, OGA, ADGRG3, BRPF1, PDE8A, PRLR, NDUFS1, ADAMTS5, CRBN, ALDH1B1, GABRP, GCLM, KCNMB3, PLD1, CCR5, SCN8A, IMPDH2, SRR, FPGS, BTRC, SLCO1C1, ACP1, CACNB4, SLC25A22, GPR39, NDUFB2, KDR, SLC6A1, NDUFA9, PSMB9, HSD17B3, TUBB8, ABAT, POLE3, GRIA3, GABRA1, SLC23A2, AVPR1B, CYP26A1, CRHR2, KRAS, AKT1, LTF, SMURF2, EWSR1, SRPK1, ABCB11, NALCN, GAMT, INSR, ESR2, ATP4B, PKN1, LCMT2, SCN4A, KCNN1, APAF1, SCN1A, STMN4, MMP1, KAT2A, GSR, RNASE3, SLC6A13, DCK, CDKL2, SELE, MST1R, AHCY, COL1A1, NAT10, CKMT2, CASP1, TLR8, PRKCD, H6PD, RORB, PAM, RPL26L1, SCN10A, PSMA1, PRDX2, HPD, MAP1A, CHRNA4, CSNK2A2, SHMT1, MTOR, MSMO1, GRIK2, STK17B, RPS6KA2, CCR2, EHMT2, POLR2A, GLUL, GUCY1B1, TYMS, CRHR1, CTSL, RDH8, CPT1B, CACNA1C, AKT2, GALE, CHRNE, TOP1MT, SLC46A1, GHRHR, REN, IARS2, CACNA1E, ERO1A, AZGP1, ACSL3, HCN4, MAT1A, HSPA8, IL12A, LDHAL6A, KCNV1, KCNS2, LYN, ADCY2, ESRRA, MAP3K8, GBF1, PRDX5, PLK3, ACAA2, SLC7A8, PADI6, KCND3, MGMT, KIF11, KDM5A, EPHA3, VEGFA, FPR1, GJA9, AKR1C3, F7, INSRR, SPTLC3, PLAUR, GSK3B, ERBB4, DHPS, AGTR1, SST, PGR, CYP3A7, ASPA, HDAC3, HGS, ABCB1, GOT2, CA14, CTSF, NUDT1, BCL2L2, ALOX15B, PECR, SPHK1, RRM2B, ACLY, CLCN2, PDGFD, HIF1AN, KDM1A, GPT2, CYB5R3, SLC25A6, TLR2, GJD3, LPL, AASS, PANX2, ANXA5, CYP3A4, ADRA1D, COX7C, TRPC5, NDUFS7, HRH2, CTSC, CACNB2, RPS6KA5, GUCY1A1, EBP, GM2A, SELP, CSF2RB, ITGA4, HTR3B, L3HYPDH, CYP1B1, GLP1R, OPLAH, DBI, CYP4A11, GATM, NOXO1, NQO1, P2RY6, ACTA1, KCNC2, SLC18A3, KCNQ1, ATP1B2, NDUFB8, VDR, GRM5, GANAB, VWF, OGDH, GFER, NOS1, CATSPER2, NPY1R, PHGDH, PTGFR, WEE1, HDAC1, LTA4H, HADHA, GLRA2, MRE11, USP2, HAO2, PPARA, CDK2, PROS1, CCR9, NDUFB9, PSMB6, GUCY2C, FDX1, CPA1, PRODH, LIPT1, PTPN1, KDM4A, ITGB6, CDK9, SSTR5, ASPH, CDH2, BDKRB1, OTC, BRAF, TUBB, GNMT, RPS6KA4, ASS1, AKT3, FLT1, ATP1A2, ACAT2, KCNJ11, MYLK2, RPL19, P2RY2, TXK, PBRM1, CACNA2D3, NT5E, TPH2, IL17A, CLK4, MAP3K10, TRPM8, HINT1, ACADSB, CALCA, NPC1L1, PKM, CTNS, ADSS2, UCP2, CACNG1, ERN1, HPRT1, KIF18A, CHUK, GRM4, FGF2, FRK, CAMK4, QDPR, ACSL1, WARS1, PAK5, PRKAR2B, ATIC, TACC3, CTDSP1, AGER, KCNC4, DDX6, CFTR, ADA, SORT1, ALOX12, KCTD12, JUN, LCMT1, FGFR4, PIM1, CYP11A1, GRIN3B, BCHE, CS, CAT, RIDA, AURKC, CDC42, SCNN1G, GABRA6, FBP1, KCNG1, DNMT3B, KCNJ4, ME1, FOLR2, CXCR2, KCNK4, SAA1, BIRC7, GABRR3, HCRTR1, S100A12, DDR2, CPA2, FGF1, SLC6A14, PGRMC1, TUBB1, ABCG2, CLCN7, BTK, GADL1, RDH11, BAX, KCNK2, PRKACA, F2RL1, PDE8B, ALDH6A1, ERBB2, SDHD, MOCOS, CASP8, CTPS1, TUBB4A, ACSS2, F9, CATSPER4, TUBB2B, GUCY1A2, BRD3, A2M, RDH12, LARS1, UGT1A9, DGAT2, F2R, HDAC10, HMGCR, COX7A1, ADORA2A, SLC15A1, FAAH2, RPS6KA3, NT5C2, PARP3, NDUFS2, ACSL4, PI4KB, ALDH5A1, PIK3R2, KARS1, ACO2, KYAT3, PLA2G2E, ESD, PARP2, PDE1C, PRC1, PAK2, SLC25A5, PON1, GRID2, CYP27B1, PKD1, MGAM, MAPK8, PRKCB, ATP5F1C, ALDH3B1, GJB2, PYCR3, SEC14L2, HDAC6, HCAR3, GABRG3, SIRT1, CLCN1, CAMK1D, HSP90AA1, AGXT, LARS2, PROZ, HAPLN3, NDUFA1, PCYT1A, ACTB, S100B, NAGK, GAD2, PLCG1, IMPDH1, CDC7, PRKAB1, HSPA1A, WNT5A, PIP5K1C, PRSS1, P2RY1, CHRNA9, PDE3B, ORM2, SLC5A6, NPY5R, CXCR1, AR, TRDMT1, PSMB11, SLC16A2, CHRM3, GGT1, SLC6A4, ADH4, FGR, CSNK1G3, PARS2, SULT2A1, PKMYT1, MAN1B1, PPIB, GGCX, ASMT
